Paper: PMC8270845 (part 2 of 7)
Gene lists read by software from the paper's tables and supplementary files (Rummagene). Names were converted to human gene symbols, whatever the organism studied; row order is not kept.

Column: 401_2021_2322_MOESM3_ESM.xlsx-Tab1-Tab_1_Primary_oligodendrocyte_marker_genes
Caption: Supplementary file3 (XLSX 1109 KB)
Genes (218): XYLT1, SLC24A2, SYNJ2, SH3GL3, SHTN1, CADPS, QKI, MAML2, KCNH8, ANKS1B, PTP4A2, DLG1, TF, KCNMA1, SLC1A2, DOCK10, CAMK2G, FGF12, NEBL, PCDH15, PDZD2, PTPRD, NCOA7, ADCY2, MAP7, RORA, CADM2, SLAIN1, TTLL7, SLC12A2, MAGI2, DNM3, FTH1, LHFPL3, ATP8A1, NTRK2, MOBP, SCD, SPP1, TRPM3, PDE8A, DYSF, CTNNA3, MYRF, FGF14, LRRC4C, FA2H, CTNND2, ABCA2, PLCB1, SLC44A1, RPL41, NAV2, NCAM2, MYO1D, NRCAM, AGTPBP1, CELF2, AUTS2, TSPAN5, MAPK10, KIAA1217, LRP1B, PDE1C, KIRREL3, NRXN1, AHCYL1, SPOCK3, CNP, CNDP1, ERBIN, CRYAB, CREB5, STMN1, ZEB2, ANKIB1, FUT8, SLCO1A2, PKP4, NALF1, DPYD, TMEM63A, PLEKHH1, PTK2, GAB1, RPS23, RYR3, DCLK1, ADGRB3, FHIT, BCAS1, PTPRK, IL1RAPL1, PLCL1, CNTN2, DLG2, ARAP2, GNAS, EDIL3, MVB12B, RBFOX1, CNTNAP4, FRMD4B, DPP10, AKAP6, DLGAP1, PPP2R2B, SORBS1, ALCAM, CPE, COLGALT2, CACNA2D3, GLDN, ENOX1, TMEM144, TPPP, TCF12, C10orf90, DOCK5, PDE1A, GFAP, ANK3, MAP4K4, CSMD3, EEF1A1, TMTC2, VCAN, GAPDH, SECISBP2L, RAPGEF5, PLEKHA5, ARFGEF3, LSAMP, TMSB4X, GPM6A, GRM3, AGAP1, PIP4K2A, CTNNA2, FMNL2, NKAIN2, MSI2, WSB1, SHROOM4, ARHGEF4, FRMD5, ARHGAP26, PARD3, KCNIP4, RTN4, ANO4, SOX6, CACNA1A, DPP6, NKAIN3, NRG3, PHLPP1, KAZN, LRRTM4, GNAO1, CLU, OPHN1, ATRNL1, ST18, OPCML, PITPNC1, RNF220, SLCO3A1, MT3, DTNA, CCDC88A, PDE4B, DSCAM, KLHL32, MBP, TMEM165, SIK3, MAN2A1, TMEFF2, PTPRG, LMTK1, COL4A5, GPC6, LIMCH1, FRYL, UNC5C, PDE4DIP, SLC1A3, SNTG1, RGS7, CLMN, TRIM2, MDGA2, PRUNE2, DAAM2, PRKCA, SORL1, AK5, NCKAP5, ADGRL3, PEX5L, PCDH9, PTPRZ1, ELMO1, GPC5, SPARCL1, ADGRV1, ITGA2, SMYD3, FRMD4A, DCLK2, HIF3A, GPM6B, HHIP, PRKG1, MGAT4C, B2M, CNTN1

Column: 401_2021_2322_MOESM3_ESM.xlsx-Tab1-Unnamed_6
Caption: Supplementary file3 (XLSX 1109 KB)
Genes (702): SYNE1, FAU, KCNJ10, TMEM123, GJB1, ADGRB3, SORT1, NDRG2, MFSD6, KMT5C, SPP1, FEZ1, TPP1, RPLP2, CELF2, TOMM7, PRR18, RAC1, RNF220, SERINC1, SMYD3, UBL3, CD9, BIN1, LANCL1, SERF2, ARPC5, RPL18, SEC62, TMEM125, SNTG1, KIAA1217, C1orf198, BAZ2B, SLC44A1, DOCK5, OPHN1, KIRREL3, TUBB4A, FBXO7, FGFR2, RYR3, HSPA2, CALM1, BOK, PAQR8, TF, GATM, RPL34, PGRMC1, TSC22D4, EEF1A1, SPARC, RPL27A, CARNS1, EIF4G3, RPL35A, TPPP3, TMED4, BACE1, NKAIN2, MYRF, TMA7, NRG3, HNRNPA2B1, PARP1, HSP90AA1, SPIDR, CA2, YWHAQ, WBP2, DDX5, RHOG, RPL23, FDFT1, TRIO, ENOX1, CD164, MSI2, C18orf32, CTNND2, SPOCK1, RNF13, RABGAP1L, REEP5, NLGN1, SIK3, PTGDS, CDK18, SOX10, DDR1, ARMC9, DPP10, SPCS2, PLXDC2, HSP90B1, LHPP, DIP2B, VAMP2, GPC6, PARD3B, SHISA4, CNP, CFL2, CNTNAP5, ITGB1, NPEPPS, CDKN1B, CIRBP, VCAN, POLR2I, ATP6V0B, PPDPF, RPS26, CANX, KLK6, SLC31A2, TMEM144, PPP2R2B, NFAT5, PJA2, AMER2, LIPA, ARL8A, CALM2, RNASEK, ZDHHC9, CADPS, GRM3, FOXN3, PTPRG, PLEKHB1, GDI1, BPNT2, WDR83OS, CAMTA1, DYNLL1, RPL19, MED13L, REEP3, NECAB1, SLC30A9, MGAT4C, PHACTR4, FA2H, TMEM87A, PARD3, RPL37A, CADM2, NPC2, HHATL, GPM6B, TACC2, SQSTM1, PREPL, PSMC2, TMTC2, PPP1R14A, DCLK1, YWHAB, INSIG1, CRYAB, ATP5ME, DCLK2, CLIC4, RPS27A, CMTM5, MTUS1, COX4I1, EFHD1, GPRC5B, OLIG2, SELENOT, NPC1, LAMP1, TBCB, RPL11, CALR, IGSF8, SLC5A11, SEMA4B, ABCA2, SEMA4D, MAMDC2, MAP4, PEA15, TMEM165, EIF4A2, DST, PSAT1, TMED2, SCD5, SPARCL1, SGCB, PDE4DIP, ZFAND3, RPL4, CUX1, ZBTB16, C1orf122, RETREG1, ATP5MC2, KCNMA1, MAGI1, ELMO1, GPM6A, PCDH9, EDIL3, ADIPOR2, ADGRV1, MOBP, FAXDC2, CDC50A, KCNIP4, CKB, RORA, PLPP2, N4BP2L2, AKT3, CERS2, RPL10A, PPIA, ADAMTS4, PSAP, NALF1, AUTS2, TXNIP, HSPA1A, TTLL7, NAV2, OPCML, RPL41, GET1, LAMP2, APOD, ERBB4, FYN, GAB2, HIF3A, BNIP3L, DSCAML1, ANK2, RPL5, ST13, NENF, CTNNA3, SYNGR2, OPALIN, BICD1, NEGR1, ITPR2, SLAIN1, PLP1, RBM6, RPLP1, RPL26, ATXN1, SKP1, ENPP2, RPL32, B2M, MARK3, KDSR, PLCB1, MPC1, GALNT13, FGF12, RPL30, EIF4G2, SIPA1L3, RHOU, GOLGA7, UBE4B, MAG, MAML2, ERMN, NKX6-2, ATP6AP2, RPL37, SERPINI1, CTSF, PDE4B, RTN4, SLC48A1, RERE, RPS17, KAZN, RPL17, VTI1A, SCD, HSPA8, DLG1, NTM, MBD5, RHOB, HHIP, SLCO1A2, KIF1B, RBFOX1, GRIA4, ARL6IP5, SGK3, MID1IP1, ZHX3, RTN3, ITFG1, GPC5, LRRC7, HSPA5, RPL36, CAMK2G, ASAP1, NCAM2, CSRP1, IL1RAPL1, DMD, FRMD4A, MAGI2, SSH2, ENPP4, SLC1A2, CBR1, ALCAM, ERMP1, MAP6D1, CAMK2N1, MAPT, CD47, RPL7, RPS13, DLG2, PRKCA, TMEM98, FHIT, KPNB1, FTL, MAN2A2, NAV1, MBP, CLDN11, GLDN, CSDE1, RPL24, MYO9A, ENDOD1, NAALADL2, NRXN1, PRKG1, MACROD2, ATG7, FAF1, APP, RPS14, SELENOF, SERINC3, MEIS2, TMEM59, RPS29, RPL21, PLAAT3, DSCAM, KANK1, DPYD, FAM107B, RPL28, PTMA, SCARB2, COX6A1, NHSL2, TRAM1, CTNNA2, WWOX, CNTNAP2, UBXN4, PCDH15, MRFAP1, PRKAR1A, ABCA8, PRKN, GPR37, ADGRL3, PIGT, ARHGEF4, ZBTB20, TCF12, PAQR6, ZNF638, MXI1, CDK2AP1, TUBA1B, ACTG1, RPS6, PTN, ATP1B1, QDPR, REV3L, PIP4K2A, NCAM1, ASH1L, CTNNA1, PEBP1, EPB41L3, BHLHE41, GLTP, SELENOP, PHACTR1, ARF1, BCL2L14, ATP8A1, JUND, ADCY2, UBB, CDC14B, RPS18, PAQR4, LHFPL3, SLC22A17, LGALS3BP, CDC42, HNRNPK, LRRC4C, DPYSL2, EIF1, LTAP1, COMT, DAZAP2, C5orf34, TAOK3, RPS3, RPS24, RPS12, FGF14, EVI2A, RPL7A, RPL38, DYNLRB1, GNAI1, TMBIM6, IRF2BP2, RDX, CLIP2, UTY, PITPNC1, SVIP, PPP1R12B, MAL, RPL15, CLCN3, FSCN1, H3-3B, TUT4, RPS16, OAZ1, RPL22, NIPA1, TMED7, STMN4, ENOPH1, HEPACAM, DLGAP1, APLP1, NPAS3, HNRNPA1, ELOVL1, MAPK10, UBE2E2, SLC12A2, PTTG1IP, RPL3, TGOLN2, GNA12, LSAMP, RPS3A, GABARAPL2, POLR2F, MYLK, POGZ, KALRN, SELENOW, RNASE1, SYT11, MTDH, PABPC1, SAR1B, SLC39A11, SOX6, RUFY3, STMN1, ELOVL5, DNER, MSMO1, AGAP1, TMEM106B, ATP9B, SORBS1, SFRP1, NKAIN3, RPL13A, RPL18A, NCKAP5, VWA1, C12orf76, CDH20, NEBL, PTPRZ1, SRP14, PRRG1, DYNC1I2, EID1, SUN2, CPE, RPS7, ACTB, UNC5B, PRDX1, CYB5R3, TNIK, S1PR5, SPATS2, SYPL1, TPT1, PCBP1, FMNL2, BEX4, YWHAE, PMP22, RPLP0, RGCC, CD81, ANLN, RPS25, BRAF, PRKACB, KTN1, LRRTM4, MAGEH1, CDKN1C, NFIA, PTP4A2, PKP4, RPL8, DCC, HSP90AB1, GPHN, CLDND1, KIF13A, TTYH1, ASB3, SFT2D1, TANC2, SPOCK3, RPL23A, NRCAM, PHLPP1, HINT1, SBDS, TRPM3, SNX29, NACA, RPL36A, LRP1B, ASTN2, RPS15A, CPEB3, SC5D, RPS2, H3-3A, OLIG1, SBF2, OTUD7A, TMTC4, UBC, ARL8B, ATRNL1, HIP1, GDE1, FRMD4B, NRBP2, SPTLC2, XYLT1, HNRNPC, PRNP, CNDP1, DAPK1, RPS8, ARL6IP1, ATXN2, RAB40B, LARP6, MORF4L1, DLC1, GNAI2, JAM3, TESK2, ATP6V0E2, ROGDI, RPS9, CHCHD2, GJC2, ADK, ACSL1, EMC10, ERC1, CALN1, LITAF, SIRT2, DPP6, GRID2, PLEKHA5, SASH1, CNTN1, OMG, FADS1, MOG, RPS10, THBS2, PDZD2, FRMD5, DEGS1, TTYH2, TIMP2, GABARAP, FTH1, RPS19, CNTN2, RPS23, DOCK3, RHOA, RSF1, NDRG1, ATP6AP1, RPL10, ARID4B, BEX3, TAF15, DHCR24, HMGB1, RNF141, RPS28, CACNB4, CSMD3, LPAR1, KLHL20, ITCH, FIS1, CACNA1A, KDM2A, CAMK1D, ARHGAP26, PLLP, MYO1E, HTRA1, CFL1, TUBA1A, RPSA, KANSL1, LMBRD1, UBA52, HNRNPDL, NTRK2, S100B, CADM4, BPTF, RPL13, GRIA2, NRXN3, PREX1, TMED10, TPPP, GLUL, KIAA1328, UFL1, UGT8, TMSB4X, RPS4X, CTSD, RNF130, RPS20, PDE4D, DTNA, RPS15, MACF1, TNRC6B, HSD17B12, RPS27, ABCD3, SEMA6A, SARAF, FOXP1, SOD1, SLC38A2, TOMM20, SH3D19, MARCKSL1, RPS11, FBXL7, CACNB2, DOCK4, GAPDH, OCIAD1, RPL31, APBB2

Column: 401_2021_2322_MOESM3_ESM.xlsx-Tab1-Unnamed_12
Caption: Supplementary file3 (XLSX 1109 KB)
Genes (425): RPS11, TMEM165, ARMC9, H3-3B, FAU, RGS7, CADM1, VAMP2, RNASE1, MBP, PLLP, POGZ, RPS3A, LAMP2, RPS6, DCLK2, PRKG1, DLG2, MAML2, FUT8, NRXN1, CADM2, LDB3, SOX8, CLU, BCAS3, DOCK10, MYO1E, HIF3A, OLIG2, CELF2, CTSD, ATXN2, MAP4K4, PPP1R21, SEC62, SLC48A1, NLGN1, RPL30, CDK18, ELOVL1, PTGDS, CACNA2D3, ATP1A1, SGK1, SCD5, RPS12, ENOX1, PGRMC1, APP, FTL, CAMK2N1, NFIB, NTRK2, PLEKHB1, DPP6, VCAN, FRMD4A, SLC22A17, ENOSF1, PTK2, EIF1, CNP, RPS2, GABARAP, RPL3, TMSB4X, RPS28, RBM6, CTNNA3, TF, MARCKSL1, RTN3, RPL24, CMTM5, LSAMP, EIF4A2, ENDOD1, PSAP, LITAF, NEBL, SLC24A2, SEC14L5, KPNB1, SERINC3, MDGA2, NKAIN2, NOVA1, KAZN, PEBP1, HSPA2, ARL6IP5, GAB2, RPL11, GAPDH, EDIL3, PLP1, IGSF8, EVI2A, HSP90AB1, DPYD, DLC1, RHOA, HNRNPK, FADS1, CALM2, AMER2, MYRF, ZNF638, OSBP2, APBB2, SH3D19, RPS26, H3-3A, ALCAM, CDC14B, DYNLL1, PPP2R2B, UBC, LPAR1, DNER, CALM1, RPL18, SELENOW, RPL23, UNC5C, ARL6IP1, PLCB1, RTN1, EVA1C, RPL19, SPARCL1, TGOLN2, ACTG1, CDC50A, CD47, SLC4A8, EEF1A1, RPL27A, LHFPL3, GPM6B, SELENOP, PTPRZ1, HSPA1A, PRNP, RPS25, DEPTOR, FYN, HNRNPA2B1, TNIK, PIK3C2B, TUBA1B, PLCL1, RPS20, TPT1, DCLK1, ZDHHC9, HEPACAM, SLC39A11, TCF12, SYT11, C10orf90, CADPS, TMTC2, SHROOM4, ERMN, CANX, SLC5A11, STMN4, CRYAB, CALN1, GPR37, MT3, RPS14, CCNI, SPOCK1, EIF4G3, OPALIN, CLIP2, DIP2B, NALF1, HNRNPDL, RPL28, HSPA8, ANLN, RUFY3, TMEM87A, PRKAR1A, SORBS1, GDI1, HMGB1, GATM, FTH1, DTNB, EPB41L3, GNAS, RHOBTB3, GNAI1, C1orf198, GRID2, LTAP1, PCSK6, PTMA, RPS27, ST18, CD81, MOG, ADARB2, SLC38A2, GOLGA7, GJB1, ENPP4, FGF14, RNF13, KLHL20, TRIM2, SLC1A3, HIP1, S100B, CTNND2, PLXDC2, TRPM3, WSB1, MAGI2, ADCY2, SPP1, AUTS2, TMEM59, GLUL, PLEKHA5, MAP7, SLC12A2, KCNIP4, SLAIN1, RPL41, LPGAT1, IL1RAPL1, UBB, CBR1, PAQR8, CERS2, RTN4, PTPRK, CNTN1, DTNA, AHCYL1, UTY, HSP90AA1, APOD, OPCML, RPL15, MXI1, UBE2R2, SARAF, MAG, PPIA, CD9, FRYL, TSC22D4, RPLP2, DDX5, KLK6, MINDY2, ADGRL3, CLDN11, DDX17, PXK, RBFOX1, INSR, DPP10, OTUD7A, PTPRG, LRRC4C, RPS18, SSH2, DST, RPSA, PITPNC1, ATP8A1, ERBB4, DOCK5, RPL31, GRAMD2B, TMED10, SOX10, ENPP2, FMNL2, SYNJ2, RPS8, PEA15, MYO1D, RPS16, B2M, CPE, ARID4B, RPL21, RPS15, VWA1, GNG7, NCAM1, RPL37A, GNA12, SNX29, PTN, PJA2, RPL7A, QDPR, APLP1, SMOC1, DDR1, SKP1, NPAS3, SORT1, RPS24, RPS9, SLC1A2, UBE4B, USP54, RPL4, BCL2L14, SLC6A1, RPL13A, CIRBP, SUN2, TMBIM6, RPL13, DENND5A, AGAP1, MAP1B, WWOX, PSEN1, CTNNA2, ACTB, LAMP1, SEMA4B, RPL34, STMN1, RPLP0, TESK2, SASH1, CLDND1, CSDE1, LRP1B, FAM222B, NDE1, USP32, CKB, NDRG1, RPL10, CFL1, ARL8A, SCD, PHLPP1, RHOB, FRMD5, CDK19, LHPP, DSCAM, SIK3, DPYSL2, RPS27A, RPLP1, ACYP2, TBC1D12, NRG3, HTRA1, TPPP, YWHAQ, TUBA1A, LRRTM4, NDRG2, ASH1L, CLCN3, OLIG1, PLPP3, RPS23, PPP1R14A, NKAIN3, YWHAB, ATP1B1, PLA2G4C, RYR3, NRCAM, RPL38, RNF220, RPL26, DPYSL5, DLGAP1, UBE2E2, PREPL, KIRREL3, ELMO1, RERE, SPARC, DLG1, GPM6A, ARHGEF4, CDKN1C, ITCH, FEZ1, PPP1R16B, SGK3, RORA, GPC5, MAL, SCARB2, POLR2F, FRMD4B, UGT8, MGAT4C, PTP4A2, GPRC5B, RPS19, CARNS1, BIN1, ADGRV1, DNM2, CNTN2, TUBB4A, NAV2, SERINC1, PMP22, GNAI2, SLC30A9, MAT2A

Column: 401_2021_2322_MOESM3_ESM.xlsx-Tab1-Unnamed_18
Caption: Supplementary file3 (XLSX 1109 KB)
Genes (367): GRM3, NAALADL2, PKD2, ITGA2, GPM6A, CNTNAP4, DIP2C, ADGRB3, SIK3, KIF5C, SRCIN1, MACROD2, SYTL2, VRK2, LRRC4C, DDX17, FOLH1, DPYSL5, NRDC, OPCML, FAR1, NEGR1, PLD1, PIP4K2A, CEP170, TMEM165, NEBL, MGAT5, CNTN1, PTK2, SPECC1, ATM, BCAS3, TBC1D12, ALCAM, BCAS1, PSD3, ATP10B, WDFY2, DIP2A, QTMAN, MAP4K4, LRRC63, UNC5C, NTM, CPD, AGPAT4, NKAIN2, KCTD8, DOCK3, CLMN, ZEB2, STAT2, WWOX, TCF12, DOCK5, SLC39A11, MYO1D, SLC44A1, RAPGEF5, ELMO1, DLC1, ATXN2, TTC14, PITPNC1, ANKS1B, IQGAP1, MBNL2, MYO5A, CDK18, ACTN4, ADAM10, ZNF189, TTLL5, PCDH9, GAB1, LDB3, RNF220, LANCL1, TMTC2, ABCA2, KDM4C, NRXN3, SH3PXD2A, ERBIN, OPALIN, VCAN, SGK3, ITFG1, CORO2B, NEO1, PEX5L, AOPEP, USP54, TTLL7, PPP2R2B, RICTOR, NALCN, FNBP1, SLCO3A1, SH3GL3, SEMA6A, ADGRV1, ENOX1, PLCL1, SLC25A13, ADIPOR2, PDE1A, B2M, DMD, WDR20, CCDC88A, LRRFIP2, PPM1H, GRID1, MINDY2, MAP4K5, WDPCP, EIF4G3, RASGRF2, PSEN1, PLCB1, DSCAM, FBXO32, KIF1B, EDIL3, PDE4B, MTUS1, ANKH, TRIM2, PIEZO2, SLC5A11, RCAN2, DLGAP1, FBN1, GPHN, NDE1, ST18, ZDHHC20, DOCK1, RERE, KCNIP4, CREB5, DSCAML1, PPP1R12B, ELL2, MAPRE2, RTN4, ABCA8, FAM171A1, DTNB, PRR5L, HHATL, APBB2, PLEKHG1, FDFT1, CARNS1, ZNF518A, PICALM, TANC2, ZNF451, ADCY2, TBC1D5, MYO9B, SLC12A2, BIRC6, MAGI1, CTNNA2, NALF1, SNX1, DNM3, PAQR8, HS3ST5, MYO1E, PHACTR4, UVRAG, COLGALT2, UGT8, RASGRP3, DPP10, SPTLC2, TESK2, KIRREL3, TNFRSF21, NRCAM, CLU, NSMCE2, MOBP, AKAP6, PTPRD, LGR5, WNK1, LPGAT1, PLA2G4C, NT5DC1, LRP1B, PDE4D, RBFOX1, ARID1B, TMEM63A, FRMD5, SYNJ2, DIP2B, MAP7, SHROOM4, FRMD4B, PPP1R16B, ZBTB20, FAM107B, MAN2A1, SLAIN1, UBE4B, PDE8A, PTBP2, ARFGEF3, SGMS1, GAB2, MBD5, MON2, FMNL2, STK39, KIDINS220, TNIK, EEPD1, ENOSF1, NTRK2, DMXL1, SASH1, BAZ2B, RORA, ANK2, MAGI2, MOB3B, CTNNA3, LIMCH1, SEMA4D, NCKAP5, TMEFF2, CLASP2, CNTN2, SECISBP2L, SPOCK3, SSH2, PHLPP1, FAF1, PTPRZ1, HERC4, DNAJC6, ARHGEF2, TSPAN5, IGSF11, ANAPC5, WDFY3, P2RX7, ZNF638, ANKIB1, HECW2, ZNF536, COBL, LSAMP, C10orf90, CHN2, ATP9B, ZFYVE16, PKP4, ATG4C, AK5, DST, TMEM144, RALGAPA1, CACNA2D1, PACS2, PCM1, SESTD1, QKI, FRMD4A, LRRTM4, TF, SNX29, RPS6KA5, MTMR7, SPATA6, COL4A5, CELF2, EVI2A, NLGN1, GSN, ATXN1, MVB12B, EPB41L2, SMURF1, FRYL, SAMD12, DNER, IL1RAPL1, RAB30, DAAM2, MBNL1, SLC22A23, PPP1R21, PTPRK, AGAP1, KLF7, USP47, KLHL32, DLG1, USP31, SORT1, NLK, ARAP2, FHIT, CCNY, FGFR2, DPYD, TRAPPC9, LHFPL3, RASGRF1, USP32, PCSK6, CDH20, SLC22A15, SHTN1, DOCK10, AGTPBP1, WSB1, DLG2, POGZ, ATP8A1, PXK, MXI1, LRRC1, GLDN, AASS, OSBPL1A, SORBS1, PRUNE2, NCAM2, SLC13A3, TJP1, ERBB3, FA2H, DOCK9, PLXDC2, FAM13C, FUT8, SH3D19, SLC24A2, RNF144A, PDE1C, OTUD7A, UBE2E2, ST6GALNAC3, N4BP2L2, ARHGAP21, KLHL4, NCOA7, NRXN1, NRG3, FTH1, PLEKHH1, YPEL2, CTNND2, MBP, KIF13A, PLP1, GNG7, RNF130

Column: 401_2021_2322_MOESM3_ESM.xlsx-Tab1-Unnamed_24
Caption: Supplementary file3 (XLSX 1109 KB)
Genes (201): CHN2, S100B, MYLK, SAMD12, RYR3, MAP4K5, MAN2A1, PITPNC1, COLGALT2, NPC1, DST, TSPAN5, SPOCK1, FMNL2, CLDND1, NRXN1, TMEM87A, ARHGAP21, C1orf198, VCAN, LRP1B, MOB3B, SLC25A13, SLC44A1, PTPRG, CNTN2, SYNJ2, PRKG1, PLCL1, FTH1, AASS, MXI1, MVB12B, PDE8A, RAB30, DOCK9, ALCAM, GRB10, RETREG1, KCTD8, NRXN3, TRPM3, CNP, PTPRD, CTNND2, FRYL, RORA, DLGAP1, PRUNE2, RNF144A, MTUS1, OPHN1, PDK4, NDRG1, ADIPOR2, ARHGEF4, CADM2, DIP2C, TMEM165, OPALIN, MAP4K4, PPP1R12B, RNF220, FAM171A1, SLC24A2, CNTNAP4, AMER2, DOCK10, DPP10, GPM6B, RBFOX1, GNAI1, EEF1A1, PDE1A, CDH19, HIP1, MOBP, DPYD, CAMK2N1, ADGRV1, TTLL5, CLU, SGMS1, TF, PRKCA, RTN4, EPB41L3, PLCB1, QKI, PCSK6, NEBL, NTRK2, TMSB4X, ABCA8, NRG3, ZBTB20, ERBIN, HSP90AA1, APLP1, SLAIN1, SHTN1, CRYAB, OPCML, FADS1, MAGI2, PDE1C, IL1RAPL1, GRID2, CTNNA3, TTLL7, STMN1, TMTC2, CCDC88A, HNRNPDL, PKP4, C10orf90, TUBA1A, KAZN, KCNIP4, CNDP1, ST18, TMEM144, FAR1, MAP7, ZEB2, NRCAM, SPP1, PLEKHA5, SORBS1, NLGN1, FRMD4A, ARGLU1, PLEKHH1, NALF1, CELF2, WSB1, PEA15, PPP2R2B, LRRC1, LHFPL3, DLG2, ERBB4, ANK2, OTUD7A, DSCAM, EDIL3, PIP4K2A, CACNA1A, MAPRE2, PLXDC2, CNTN1, ERMP1, NKAIN2, FDFT1, AGPAT4, PTPRK, RASGRF2, AKAP6, PDE4B, ST6GALNAC3, PLP1, GPM6A, ADGRB3, PEBP1, ZDHHC20, ATP8A1, PCDH9, HSPA1A, MAML2, ELMO1, CREB5, PAQR8, SLCO3A1, TSC22D4, DLG1, KIDINS220, DNM3, LSAMP, ITGA2, DTNA, MBP, MT3, MARCKSL1, TCF12, SPOCK3, DDX17, NCKAP5, QDPR, LRRC4C, KIF5C, B2M, GRID1, COL4A5, LRRC7, ADCY2, PEX5L, PDZD2, LRRTM4, FHIT, CTNNA2, POGZ

Column: 401_2021_2322_MOESM3_ESM.xlsx-Tab1-Unnamed_30
Caption: Supplementary file3 (XLSX 1109 KB)
Genes (135): CADM1, TCF12, GRID2, SORBS1, DLGAP1, LRP1B, GRM3, CDC42BPA, AGTPBP1, TMEM144, ADCY2, TRPM3, SPOCK3, RNF130, SLAIN1, CNTN1, NRG3, ARHGAP21, CELF2, KLHL32, NTRK2, PITPNC1, RYR3, HHIP, PDE1C, KCNMB4, CREB5, ADGRL3, SIK3, PDE8A, LPAR1, FRYL, DOCK5, BIN1, NEBL, HSPA1A, DPP10, NALF1, PPP2R2B, DTNA, MOBP, KCTD3, DPP6, SAMD12, PLCB1, TTLL7, KAZN, ADGRV1, CTNNA3, CLDND1, FRMD4B, ST18, DARS1, GRID1, PRNP, PIP4K2A, PTPRD, SPOCK1, MAML2, SLC44A1, SLCO3A1, MYRF, NCAM2, RORA, CTNNA2, PTP4A2, FBXL7, SH3GL3, ENOX1, AKAP6, SEMA5A, CAMK2N1, ELMO1, KCNH8, OSBPL1A, IL1RAPL1, EDIL3, PCDH9, SLC1A3, LRRTM4, GPM6A, LRRC4C, NRXN1, KCNIP4, LSAMP, DSCAM, OPCML, AMER2, DICER1, PEX5L, ZEB2, PLEKHA5, CLCN3, BCAS1, LHFPL3, WSB1, PDE4B, ANK2, DLG1, NDRG1, NPC1, MAP4K4, CADM2, PTPRG, MTUS1, LRRC8B, DNM3, KIAA0930, MBP, ZBTB20, NAV2, RBFOX1, GNAS, KIRREL3, LPGAT1, ERBIN, CRYAB, FRMD4A, TMTC2, VCAN, PKP4, MAL, SLC24A2, SHTN1, ANK3, GPM6B, ANO4, CTNND2, MAGI2, ATP8A1, HIPK2, DOCK10, RPS23, NRCAM, PEBP1

Column: 401_2021_2322_MOESM3_ESM.xlsx-Tab1-Unnamed_36
Caption: Supplementary file3 (XLSX 1109 KB)
Genes (295): SORBS1, PLEKHB1, DNER, RORA, RPL13A, ARAP2, NPAS3, AMER2, GLDN, ADD3, TMEM87A, EPB41L2, KCNMB4, DTNA, ADCY2, CACNB4, NDRG2, MT-CO3, RPL3, GPC5, NPC1, BCAS1, RPL27A, GRM3, VCAN, RPL18, APLP1, CELF2, PDZD2, KLHL32, SCD, MYO1E, DSCAM, LHFPL3, CACNA1A, PRKCA, SLC9A9, NTM, CADM2, PPP2R2B, SPOCK1, ASAP1, RASGRF1, TMEM165, OLIG2, LRRC4C, CD9, TSPAN15, SLC12A2, CNP, PDE4D, CARNS1, TRPM3, PRKN, CNDP2, RPS2, CDKN1C, CRYAB, LMTK1, SELENOP, ANK3, ARL8A, PTGDS, CDK18, ENPP4, ELMO1, FTH1, REEP3, SEC62, EVI2A, RPL37A, CD82, AKT3, JUND, GRID1, SEMA6A, SLC30A9, PIP4K2A, NF1, RTN3, ATP6AP1, ARHGAP26, ADGRB3, MAGI2, PTP4A2, LITAF, SUN2, CYB5R3, TBC1D12, KTN1, COLGALT2, MAL, FSCN1, GPM6B, HSP90AB1, CNTN2, TF, TPPP, RHOA, TMED7, ZNF281, NCKAP5, CLDN11, HSD17B12, RTN4, NENF, HHIP, GJC2, MACROD2, CTNNA2, MARCKSL1, CD81, GNAI1, PTMA, NOVA1, SLC25A13, PEBP1, ACTN4, KIAA0930, OPCML, UFL1, GPHN, LSAMP, GPRC5B, RPL28, WDFY2, SGK1, RGS7, OSBPL1A, TMEM144, SELENOW, SAR1B, UBE2E2, DMD, KCNH8, ATP1B1, RBFOX1, PLP1, BIN1, WWOX, EDIL3, SLC22A17, DHFR, FAU, LAMP1, CLIC4, MXI1, LRRTM4, RPL21, RYBP, MAPK10, SLC48A1, RPL41, NTRK2, TMEM125, NDRG1, RNF13, H3-3B, TMEFF2, DAZAP2, ZCCHC7, APOD, SOX10, LPAR1, MAG, RPS28, ERBB4, MT-ND2, NAV2, GPR37, ABI2, LAMP2, FTL, TMCC1, TMEM106B, PSAP, FRMD4A, DDR1, RTN1, KCNMA1, DPYSL5, BMPR2, PRKG1, SCD5, DPP6, CTSD, PTN, CNDP1, MBP, NRCAM, ENPP2, XYLT1, ADGRL3, CAMK2N1, NRXN1, RPL23, IGSF8, MOG, ACTG1, PLLP, PRNP, SLC24A2, NCAM1, DPP10, PRR18, SH3D19, TMBIM6, PITPNC1, LRP1B, SCARB2, BTBD3, SYT11, KCNIP4, HTRA1, RETREG1, GNAI2, OLIG1, DLG2, CDH19, CDC50A, KIRREL3, ANO4, SVEP1, RYR3, STMN1, PKP4, TMEM123, SEMA3B, PLEKHA5, TSC22D4, FA2H, RPL38, NEBL, NKX6-2, OPALIN, CLMN, TMED10, RNF220, CREB5, PTPRG, CLDND1, SERINC1, GPM6A, MAML2, DLGAP1, RUFY3, PDE1A, GJB1, RPL15, FAXDC2, ZDHHC9, MYRF, UBB, FXYD6, PMP22, NRG3, KAZN, CNTN1, TTLL7, CIRBP, SOX6, RPS23, FADS1, RPS26, NALF1, ENAH, QDPR, SASH1, THBS2, APP, FMNL2, ENDOD1, SEMA5A, TUBB4A, DCC, STMN4, ALCAM, PLCB1, CHCHD3, RNASE1, SNX29, MTDH, SLC44A1, LARP6, AUTS2, DLC1, VWA1, CERS2, GAB2, GRID2, SREBF1, EEF1A1, SHISA4, SFT2D1, ABCA2

Column: 401_2021_2322_MOESM3_ESM.xlsx-Tab1-Unnamed_42
Caption: Supplementary file3 (XLSX 1109 KB)
Genes (361): ANLN, ARHGEF4, ADIPOR2, DTNA, DHFR, ARMC9, RPS12, SIK3, GPM6A, RPS27, PGRMC1, DNM3, RUFY3, SHTN1, PPP1R12B, UFL1, CALN1, TOMM20, PMP22, GPM6B, CTNNA2, EFHD1, APP, TMBIM6, RPL13, ARHGAP21, LMBRD1, SLC44A1, NECAB1, FRMD4A, KAZN, PLEKHB1, PTP4A2, S100B, NAV2, SGPP1, PEA15, TF, MXI1, ADAMTS18, REV3L, CXADR, CNTN1, LAMP2, ATL3, RTN4, CDC14B, RORA, RPL26, RPL15, RPL23, APOD, TUFM, SPCS2, RPS6, DMD, CALM1, PLP1, ZDHHC20, FBXL7, RPS8, CSMD3, SORT1, GNAI1, RPL21, RNF13, RETREG1, TAOK3, RPS15A, KIF1B, MARCKSL1, PLCB1, INSR, RPL38, PPDPF, CD82, SLC22A15, ATXN2, CACNB4, ADGRV1, RPL18, SYNE1, OSBPL1A, RPS11, SLCO1A2, MIF, PLCL1, FAU, NCAM1, KLK6, AMER2, APLP1, LRRC7, PLAAT3, GLTP, ENPP4, CBR1, SCCPDH, ADCY2, UBB, MOSPD2, PAQR8, GRID2, MRFAP1, NRBP2, ANO4, CAMK2N1, TNIK, OPCML, XYLT1, ITGA2, CNDP1, SKP1, GPC6, ARHGEF10, CDKN1C, ATP2C1, LGR5, SPOCK1, SLC5A11, CLDN11, TMSB4X, PCSK6, RERE, ATP9A, AUTS2, ASH1L, NDRG1, CD47, GALNT13, MAN2A1, TMEM144, GNAI2, MAMDC2, VCAN, NTRK2, KMT5C, ADGRL3, ABCA8, PDZD2, GAPDH, RPL41, OPALIN, CASK, RPS14, C11orf58, MAPRE2, KIAA1328, TXNIP, PTGDS, NEBL, MYO9A, CD164, TUBB4A, SERINC1, HSPA8, UBA52, TUBA1A, TBC1D12, NRG3, RPLP2, EIF4A2, FMNL2, RGS7, ATP8A1, TPT1, PDK4, HSP90AA1, RPS28, POLR2F, HSPA1A, PEBP1, MEGF10, LAMP1, RPS25, ATP1B1, MAP7, LIMCH1, RPL23A, HNRNPDL, KCNIP4, PTK2, FTH1, MAPK10, UGT8, EPN2, PRNP, PRKG1, PIP4K2A, PLXDC2, SCD5, RABGAP1L, DYNLL1, FOXN3, CCNI, NRXN1, SORL1, RPS26, RPL28, EEF1A1, FAF1, RPS23, HSP90AB1, HNRNPA2B1, L3MBTL4, RBM6, RPL19, DLGAP1, DPP10, ARID4B, USP47, SLC30A9, PTPN11, MARK3, LRRTM4, CTNND2, RPS16, SOD1, SPATA13, RAD51B, CRYAB, SERF2, CLDND1, MAP4, FRMD5, COL4A5, RAD21, SPP1, CACNA1A, BTBD3, ENPP2, LIPA, RPS15, NALF1, LSAMP, NAV3, RPS2, RPL10, HTRA1, DPP6, DNAJC6, RPL37A, NPAS3, NAV1, MAL, CLK1, SORBS1, MYLK, RPS20, FTL, DSCAM, TESK2, STMN1, RNF144A, RPL34, DST, ANKH, RPS24, TTLL7, RPL11, RPS3A, MT3, RPL7A, TRIM9, MBD5, COBL, PEX5L, RYR3, DAAM2, PTMA, UNC5C, DAZAP2, PTGES3, GLUL, SLC31A2, ST18, PABPC1, TMA7, EDIL3, CADM2, TNKS, FDFT1, AHCYL2, HSPA2, SPOCK3, ITGB8, EIF3B, RPL27A, GNG7, TLE4, KLHL20, ANK3, TRIM2, RNF130, RPL13A, CELF2, MAML2, RPS27A, PDE8A, MINDY2, EIF4G3, SYNJ2, PCDH9, PRKCA, ELOVL7, DOCK9, CFL1, ENDOD1, ERBB4, PITPNC1, TMEM59, HIP1, FEZ1, MPDZ, NLGN1, LRP1B, LRRC4C, FADS1, CNTNAP2, PDE1C, RPS17, NCOA7, RPL36AL, SELENOP, EIF1, TSC22D4, ABHD17B, CPEB3, NRCAM, ASTN2, DOCK10, B2M, PARD3, RNF141, RPS19, C1orf198, MBP, FCHSD2, NFIA, GPC5, SPARC, SLC11A2, TRPM3, CNP, SRP14, SGK1, DNER, EVI2A, DDX17, CALM2, GRAMD2B, TMEM87A, NLGN4Y, PLEKHA5, ALCAM, PTPRG, CFL2, CACNB2, RASGRF1, MOBP, SLAIN1

Column: 401_2021_2322_MOESM3_ESM.xlsx-Tab_2-Tab_2_Primary_astrocyte_marker_genes
Caption: Supplementary file3 (XLSX 1109 KB)
Genes (860): GRIA4, RPL26, EDIL3, FA2H, SLC5A11, RAB40B, PPP2CB, ZNF521, ROBO1, BRINP1, KIDINS220, CMTM5, CCP110, SLAIN1, CA8, PRKCA, SECISBP2L, ACTG1, MAPT, ACO2, LGI1, MAP4K4, OPALIN, ARHGEF2, LHFPL6, RPL13A, SLC24A2, NEBL, CYRIB, ITGB4, TIMP3, ADAMTS4, ETNPPL, IRS2, HIP1, LTBP1, AK5, RNF144A, CD38, YWHAB, MGAT4C, RPS28, KIF1B, RPL3, FBXL17, ANKFN1, ERBB4, SNX1, PCSK5, LHPP, CYP4F3, ABI1, NAV1, ARL6IP5, BCL6, FRMD4B, UBL3, OPCML, CD47, IQGAP1, ANLN, RHOU, MYO5A, SRCIN1, EYA2, GAPDH, BMPR1A, LMNTD1, ZNF638, SMYD3, RORA, CLASP2, STXBP5L, KANK1, TGFBR3, STK33, SCD, IGSF8, CD81, OGFRL1, ERC1, DOCK5, DGKB, CFL1, TMBIM6, MAOB, LRRC7, TPPP, KCNJ3, PKIA, SLC1A2, OSBPL11, TMEM87A, RTN4, ID2, REPS1, SERINC3, TRAK1, ATP1B1, B3GAT2, MAG, DSCAM, ASTN2, LIFR, WIPF1, PTPRD, RNF220, SCD5, LANCL1, PPP1R21, ACSBG1, RBFOX1, CACNB2, SLC22A23, FAR1, SLC14A1, HPSE2, SASH1, AKT3, PBX1, YWHAQ, PRUNE2, NPAS3, PDE4B, HNRNPK, RPL13, ACSS1, SARAF, AGAP1, CLDN11, RGMA, PACS1, MBNL2, WSB1, ZHX3, P2RX7, PTBP2, WWOX, NAV2, NDE1, GLUL, PHLPP1, RPS12, AGTPBP1, GNA14, GAB2, SORBS1, PTPRM, PTN, FGFR2, GNAI2, TMTC2, NCOA7, SYTL4, RPS16, ARHGEF12, NCKAP5, ITGA2, ATXN2, LGR4, ERMN, ABCA2, PEBP1, DNER, RPS6KA2, ASB3, PTP4A2, DMD, CLDND1, TRIM2, DOCK7, KREMEN1, CAMK2B, GNG7, ULK4, RPL7A, ITSN1, FAU, SEMA4D, AHCYL2, RPL37A, TBC1D12, TSPAN5, RBPJ, TRPM3, GNAI1, KCTD1, FBXL7, ATP1A2, CD44, LITAF, HTRA1, MYO1D, BCKDHB, BTBD3, EPHA6, TTLL7, DSCAML1, MYRF, APLP1, SH3D19, CPM, FRYL, ANO4, EVI2A, CLMN, MAP4K5, SLC12A2, NPL, FAM107A, SORT1, PRR5L, LRRC3B, SPTAN1, PPP1R3C, HS3ST5, STMN1, GLIS3, NIPAL3, SPP1, RYR3, DNM3, RAP1A, AMER2, PGRMC1, DNAJC6, EZR, UNC5C, CD99, PDE1C, TGOLN2, OTUD7A, BIN1, ATP10B, CDK19, CDC14A, PLAAT3, PEA15, PRKG1, CERCAM, MAP7, ANKIB1, PHYHD1, MAPK10, IQCK, HHATL, CNTN1, PRRG1, ARHGAP31, MAST4, SLC4A4, PALLD, WWC1, SERPINI1, ANTXR1, ADARB2, SIRT2, HHIP, PHLDB1, PTPRK, RETREG1, SPIRE1, CDH20, KIF13A, ZBTB7C, PLCL1, SYNPO2, SDC4, ARHGAP5, ADAMTS9, SHROOM4, ATP9A, ERBB3, GPM6A, DOCK9, PADI2, VWA1, ADCY2, ZDHHC20, PAQR8, DTNA, RASGRF1, VCAN, NT5C2, SH3GL3, SIDT1, TACC1, GALNT15, IL1RAPL1, USP54, PMP22, CERS6, BCL2L14, DOCK3, RYBP, LSAMP, HNRNPDL, PXK, NRG3, FUT9, EHBP1, CRB1, SERPINI2, MYOM1, GLDN, PLCB1, RAPGEF5, PLCH1, HSPB8, MAPK4, TPD52L1, BMPR2, AGPAT4, WLS, KPNB1, PRDX6, CPE, CTNNA3, ANKH, SHROOM3, PRNP, PARD3, FRMD5, COL5A3, ADCY8, HSDL2, NCAN, CELF2, VAMP2, SLC7A11, PICALM, STMN4, HIF1A, GPM6B, TIMP2, PFKP, DIP2C, ANOS1, SH3KBP1, DPYSL3, NRCAM, DHRS3, NIPSNAP2, ARHGAP26, CLIC4, ZHX2, QKI, SOX10, RPL41, DPP10, QDPR, RAP1GDS1, ZFP36L1, NDRG1, ASPA, PDE8A, NTRK2, ARL8A, COLGALT2, SCARB2, PDE1A, GPC5, GALNT18, DRC11, FOXN2, CARNS1, RPL15, CNTN2, BCAS1, NR3C2, HNRNPA2B1, ADAMTSL3, FARP1, CACHD1, CACNA2D3, OPHN1, CDH4, HSPB1, TP53, SYT11, MFHAS1, LDB3, RPS11, DPYSL2, FMNL2, CALM2, ELL2, GNG12, EFHD1, ENDOD1, TUBA1B, GJA1, MSI2, ABCA1, B2M, SLCO1A2, NEGR1, ANAPC5, WDR49, GLTP, GRID1, TRPS1, TNRC6A, SHTN1, DYNC1I2, NPAS2, STON2, BCAR3, RHOBTB3, MED12L, PLPP3, PDE4D, DDX5, SLC25A13, MTDH, TJP2, PCDH9, CREB5, EMID1, FOLH1, RGS6, ARHGEF26, EPHB1, ACSS3, MBP, CIRBP, SYT17, CSTPP1, NCAM1, TMEFF2, TTYH2, PRDM16, SUN2, MAML2, EFEMP1, ZNRF3, HSP90AB1, COL21A1, TUBB4A, ELOVL1, IGFBP7, NRXN3, GINS3, CADPS, JAM3, MAGI2, TCF12, KCNMA1, LMTK1, TMSB4X, MAN2A1, KCND2, RTN3, ZEB2, NRXN1, CTDSPL, CAMK2D, NFIB, GPRC5B, AQP1, ATP2B4, SFXN5, RNF13, TUBA1A, MRTFB, ABI3BP, YAP1, GABARAP, ABR, CD9, EFNA5, SAMD12, CACNA2D1, TEAD1, ST18, ZCCHC24, CAMK2G, TCF7L2, APOD, APC, FUT8, LIPA, OSGIN2, CSRNP3, SPOCK1, ZDHHC9, IGFBP5, PTMA, PAX6, GPR37, GOLIM4, JUND, FTH1, PHF21B, SERINC1, APOE, CCDC88A, MOBP, RASGRF2, IRAG1, ADGRL3, HECW2, CDKN1C, RPS8, SEC14L5, NPC1, CTTNBP2, FAM13C, LAMA1, ATP8A1, BAALC, PRRX1, DNAJB2, PLCE1, KIF5C, CTNND2, PLP1, THRB, LGR5, NTRK3, SRGAP1, H3-3A, GRM3, EEF1A1, SEMA3B, SPTLC2, SYNDIG1, FOXO1, L3MBTL4, LHFPL3, MYO1E, ATG7, SOX6, GABBR1, AHNAK, ANK3, ENPP2, FOXN3, RBMS3, PLEKHA5, COBL, AKAP6, AHCYL1, ACTN4, KCNIP4, NOVA1, NKX6-2, CSGALNACT1, GJB1, PDLIM5, FAXDC2, ARHGEF3, RHOT1, KIAA1958, PDZRN3, SLC48A1, GALNT13, LRIG1, SLC30A9, ZBTB20, FGD6, TULP4, PPFIA1, CNKSR2, COL4A5, RPSA, HIF3A, CDHR3, EGFR, MT2A, MGST1, RPL28, KCNH8, PAMR1, ACACB, FDFT1, MAP1B, SPOCK3, FAM124A, DOCK10, CAMK2N1, CNTNAP3B, OSBPL1A, LAMP2, MAL, C10orf90, WNK2, SOX8, TNIK, S100B, SGMS1, UBE2E2, NECAB1, DYNLL1, CTBP2, PNISR, MYO10, SEMA6A, GNAO1, KLHL32, LONP2, MOG, MAPRE2, UBB, NOTCH2, ECHDC2, NFIA, ADD3, AQP4, ACTB, GABRB1, ALDH7A1, NAV3, GFAP, CNP, CNTNAP2, DLC1, OLIG2, GLI3, MEIS2, PFKFB2, PITPNC1, DCLK1, MT3, LRRC8D, HIPK2, CDK6, FADS1, SLC38A1, TMEM144, PARD3B, TMTC4, CAMK1D, ADGRA3, ASPH, LRP1B, SLC25A18, RFX3, ARHGAP21, MTSS1, FGFR3, ADIPOR2, PRKACB, MVB12B, CARMIL1, SLC1A3, PSEN1, EFR3B, C1orf21, ACSL1, ANGPTL4, FTL, PREX1, ITPKB, PEX5L, XYLT1, BICD1, FEZ1, DLGAP1, PTK2, PTPRG, TPT1, GRAMD2B, GOLGA7, LPP, RPL23, TRIO, PSAP, KLHL24, NKAIN2, SELENOW, ZNF536, SOX5, CTNNA2, BTBD9, ARMH1, RNASE1, SLCO3A1, ABCA8, ANKS1B, PRKN, KAZN, MAN1C1, ZMAT1, NTM, CERS2, CSNK2A1, ADRA1A, ADGRV1, TSHZ2, EPN2, EIF4A2, EIF1, PRRT2, PIEZO2, SIK3, SELENOP, SSH2, MKLN1, TMEM63A, PPP1R16B, LIMCH1, SBF2, RAC1, MACF1, SRGAP3, PDE7B, RPL38, SPARCL1, EPB41L2, APP, DGKG, PPP1R14A, MTMR7, TF, PKP4, RBPMS, KIRREL3, ARHGEF4, POLR2F, PLPPR1, CALM1, NCAM2, FAM107B, PPIA, MOB3B, LRRC4C, CDH19, MXI1, SGIP1, PLEKHB1, TMTC1, CHPT1, ACER3, ELMO1, SGK1, BNC2, ACOT11, SLC44A1, DDAH1, ENOX1, SPON1, LPGAT1, PPM1H, TMEM59, ADGRB3, BMPR1B, CASK, CNDP1, ZFHX3, NPEPPS, DENND2B, PRKD1, LAMP1, ACAP2, CLU, KCNN3, RFX4, RPL34, TSC22D4, RNF130, PLCB4, CLEC16A, MDGA2, PPP2R2B, PLEKHH1, CPAMD8, PDE4DIP, TNC, TMED10, GPC6, KLHL4, CAMTA1, DLG1, REV3L, NCOA1, DCLK2, MAP3K5, DIP2B, PCSK6, GNAS, NALF1, CHN2, PIK3C2B, LPAR1, CCDC85A, OLIG1, CADM4, DENND5A, KLHL23, EPS15L1, HSPA2, NT5DC1, CBR1, SLC16A9, KLK6, RPS2, CRYAB, ARFGEF3, GSN, KALRN, SYNJ2, PDK4, RPS23, ST7, GAB1, ANKDD1A, RGS20, NFAT5, BACE1, TCF7L1, MARCKSL1, ZNF423, VRK2, SLC25A37, COL27A1, CDK18, KCNMB4, PREX2, RANBP3L, NKAIN3, UGT8, PIP4K2A, DLG2, RFX2, TTC28, RGL3, RNF19A, DPYD, ATP1A1, UVRAG, RPL10, BCL2, CNTNAP4, TMEM165, NLGN1, NWD1, PLD1, MMD2, ENTREP1, MTUS1, SYNE1, FYN, APBB2, CLIP1, PKM, PPP3CA, FLRT2, LPIN1, ALCAM, ATP13A4, PLLP, MED13L, ITPR2, PTGDS, REEP3, AFF1, DPYSL5, KCTD8, DAAM1
